Source: Rummagene, which extracts columns of genes from supplementary tables. Genes are given as human symbols even where the study used another organism, and not in the table's order.

Genes (17): ANGPT1, ANGPTL4, EGFR, FGFR2, FLT1, FLT4, HGF, HIF1A, IL12A, IL1A, IL1B, KDR, LIF, MMP9, TEK, TGFB3, VEGFD
Column: 41598_2019_53917_MOESM3_ESM.xlsx-Supplementary_Table_2-Unnamed_9
Caption: using a panel of 419 genes in fresh frozen biopsies from metastatic lesions for **2**  Supplementary Table 2

Genes (448): ABI1, ABL1, ABL2, ADAM29, ADAMTS18, ADAMTS20, ADAMTSL3, ADGRA2, AKT1, AKT2, AKT3, ALK, ALPK3, AMER1, APC, AR, ARFRP1, ARHGAP26, ARID1A, ARID1B, ARID2, ARID5B, ASXL1, ATM, ATRX, AURKA, AURKB, BAG4, BAP1, BCL11A, BCL2, BCL2A1, BCL2L1, BCL2L2, BCL6, BCOR, BCR, BIRC2, BIRC7, BLM, BMPR1A, BPTF, BRAF, BRCA1, BRCA2, BRIP1, BUB1B, CABLES1, CACNA1C, CACNA1D, CACNA1E, CACNA1S, CACNA2D1, CACNA2D3, CARD11, CBLB, CBLC, CCND1, CCND2, CCND3, CCNE1, CD79A, CD79B, CDC25B, CDC6, CDC73, CDH1, CDH2, CDH20, CDH5, CDK12, CDK4, CDK6, CDK8, CDKN1B, CDKN2A, CDKN2C, CEBPA, CHD1L, CHEK1, CHEK2, CHUK, CIC, CKS1B, CLP1, COPS3, CREBBP, CRKL, CRLF2, CSMD3, CTNNB1, CYLD, DAXX, DCUN1D1, DDB2, DDX11, DDX3X, DHRS13, DICER1, DNM2, DNMT3A, DYRK1B, DYRK2, E2F3, ECT2L, EDRF1, EEF1A2, EGFR, EIF5A2, ELK3, EMSY, EP300, EPHA3, EPHA5, EPHA6, EPHA7, EPHB1, EPHB4, EPHB6, ERAL1, ERBB2, ERBB3, ERBB4, ERCC2, ERCC3, ERCC4, ERCC5, ESR1, EXT1, EXT2, EZH2, FADD, FANCA, FANCC, FANCD2, FANCE, FANCF, FANCG, FAS, FBXO11, FBXW7, FGFR1, FGFR2, FGFR3, FGFR4, FH, FLNB, FLNC, FLOT2, FLT1, FLT3, FLT4, FOXL2, FOXO1, FOXP4, FUBP1, GAB2, GATA1, GATA2, GATA3, GATA6, GNA11, GNAQ, GNAS, GOPC, GPC3, GPC5, GRB2, GRB7, GUCY1A2, H3-3A, HEY1, HNF1A, HOXA3, HRAS, HSP90AA1, HSP90AB1, ID1, IDH1, IDH2, IGF1R, IGF2R, IKBKE, IKZF1, IL21R, IL6ST, IL7R, INHBA, INSR, INSRR, IRS2, ITGB4, ITK, JAK1, JAK2, JAK3, JUN, KDM5A, KDM5C, KDM6A, KDR, KIAA1549, KIT, KLF6, KMT2A, KMT2C, KRAS, LCK, LGALS7, LHX3, LMO1, LRP1B, LRRC10, LRRK2, LSM1, LTK, LTO1, MAFA, MAP2K1, MAP2K2, MAP2K4, MAP2K5, MAP2K6, MAP2K7, MAP3K1, MAP3K11, MAP3K12, MAP3K13, MAP3K14, MAP3K2, MAP3K3, MAP3K4, MAP3K5, MAP3K6, MAP3K7, MAP3K8, MAP3K9, MAP4K3, MAP4K4, MAPK1, MAPK10, MAPK7, MAPK8, MAPK8IP2, MAPK9, MCL1, MDM2, MDM4, MED12, MED29, MEF2C, MEN1, MET, MIEN1, MITF, MLH1, MMP2, MPL, MRAS, MRE11, MRPL41, MSH2, MSH6, MTDH, MTOR, MUTYH, MYC, MYCL, MYCN, MYD88, MYOC, NCOA3, NCOR1, NF1, NF2, NFE2L2, NKX2-1, NKX2-8, NLK, NOTCH1, NOTCH2, NOTCH3, NOTCH4, NPM1, NRAS, NTRK1, NTRK2, NTRK3, PAK1, PAK3, PALB2, PAX5, PAX9, PBRM1, PDGFRA, PDGFRB, PEA15, PHB1, PHF12, PHF6, PHOX2B, PIK3C2A, PIK3C2B, PIK3C2G, PIK3C3, PIK3CA, PIK3CG, PIK3R1, PIK3R2, PIK3R4, PIK3R5, PIM1, PKHD1, PLA2G10, PLAT, PLCG1, PMS1, PMS2, POU1F1, PPM1D, PPP2R1A, PRDM1, PRF1, PRKAR1A, PRKCA, PRKCE, PRKCG, PRKCI, PRKDC, PRRC2C, PTCH1, PTEN, PTK6, PTP4A1, PTP4A3, PTPN11, PTPRD, PTPRF, PTPRN2, PTPRS, PTPRT, RAB23, RAB25, RAC1, RAF1, RARA, RASGRF2, RB1, RECQL4, REG4, REL, RET, RICTOR, ROR2, ROS1, RPS6KA2, RPS6KA3, RPS6KA4, RPS6KA6, RPS6KB1, RPTOR, RRM2B, RUNX1, RUVBL1, SBDS, SDHAF2, SDHB, SDHC, SDHD, SETD2, SF3B1, SFTPA1, SHC1, SINHCAF, SKP2, SMAD2, SMAD3, SMAD4, SMARCA2, SMARCA4, SMARCB1, SMO, SMURF1, SOCS1, SOX10, SOX2, SPEN, SPRY3, SRC, SRSF2, STK11, STYK1, SUFU, SYK, TAOK1, TAOK3, TBX22, TBX3, TCIM, TEK, TENT5C, TERT, TET2, TGFBR2, TLR4, TNFAIP3, TNFRSF14, TOP1, TP53, TP73, TRAF2, TRIB1, TRIM24, TRIM27, TRRAP, TSC1, TSC2, TSEN34, TSHR, TSPAN31, U2AF1, UBR5, UNC79, USP9X, VEGFA, VHL, WAS, WIF1, WNK1, WNK2, WNK3, WRN, WSB1, WT1, XPA, XPC, XPO1, YAP1, YEATS4, YWHAB, YWHAQ, YWHAZ, ZBTB10, ZMYM3, ZNF217, ZNF639, ZNF704, ZRSR2
Column: 41598_2019_53917_MOESM9_ESM.xlsx-Sheet1-453-liste
Caption: 360 cancer related genes previously described59, extended with 59 angiogenesis related genes (Supplementary Table **8**)  Supplementary Table 8

Genes (417): ABL1, ABL2, ACVR2A, ADGRA2, AGRP, AKT1, AKT2, AKT3, ALK, AMER1, ANG, ANGPT1, ANGPT2, ANGPTL4, APC, AR, ARAF, ARFRP1, ARID1A, ARID1B, ARID2, ASXL1, ATM, ATR, ATRX, AURKA, AURKB, AXIN1, BAG4, BAP1, BCL11A, BCL2, BCL2A1, BCL2L1, BCL2L2, BCL6, BCOR, BIRC2, BIRC7, BLM, BPTF, BRAF, BRCA1, BRCA2, BRIP1, BUB1B, CARD11, CASP8, CBL, CCL1, CCL13, CCL2, CCL5, CCL7, CCL8, CCND1, CCND2, CCND3, CCNE1, CD79A, CD79B, CDC6, CDC73, CDH1, CDH2, CDH20, CDH5, CDK12, CDK4, CDK6, CDK8, CDKN1B, CDKN2A, CDKN2B, CDKN2C, CEBPA, CHD1, CHD1L, CHEK1, CHEK2, CIC, CKS1B, COL22A1, CREBBP, CRKL, CSF2, CSF3, CTCF, CTNNB1, CXCL10, CXCL11, CXCL16, CXCL5, CXCL8, CXCR2, DAXX, DCUN1D1, DDR2, DDX11, DDX3X, DICER1, DNMT3A, DYRK1B, E2F3, EEF1A2, EGF, EGFR, EIF5A2, ELK3, EMSY, EP300, EP400, EPHA3, EPHA5, EPHA6, EPHA7, EPHB1, EPHB4, EPHB6, ERBB2, ERBB3, ERBB4, ERCC2, ERCC3, ERCC4, ERCC5, ESR1, ETV1, EZH2, FADD, FANCA, FANCC, FANCD2, FANCE, FANCF, FANCG, FAS, FBXO11, FBXW7, FGF2, FGF4, FGFR1, FGFR2, FGFR3, FGFR4, FH, FLT1, FLT3, FLT4, FOXA1, FOXL2, FOXO1, FOXP4, FST, GAB2, GABRG1, GATA1, GATA2, GATA3, GATA6, GNA11, GNAQ, GNAS, GPC5, GRB2, GRB7, GRID1, GUCY1A2, H3-3A, H3C2, HBEGF, HGF, HIF1A, HMGA2, HNF1A, HOXA3, HRAS, HSP90AA1, HSP90AB1, HSPB1, ID1, IDH1, IDH2, IFNG, IGF1, IGF1R, IGF2R, IKBKE, IL10, IL12A, IL12B, IL17A, IL1A, IL1B, IL2, IL4, IL6, IL7R, INHBA, INSR, IRS2, JAK1, JAK2, JAK3, JUN, KAT6B, KDM5A, KDM5C, KDM6A, KDR, KEAP1, KIT, KMT2A, KMT2C, KRAS, LEP, LGALS7, LIF, LTA, LTK, MAFA, MAP2K1, MAP2K2, MAP2K4, MAP2K5, MAP2K6, MAP2K7, MAP3K1, MAP3K11, MAP3K12, MAP3K13, MAP3K14, MAP3K2, MAP3K3, MAP3K4, MAP3K5, MAP3K6, MAP3K7, MAP3K8, MAP3K9, MAP4K3, MAP4K4, MAPK1, MAPK10, MAPK7, MAPK8, MAPK9, MCL1, MDM2, MDM4, MED12, MED12L, MED13, MED29, MEN1, MET, MITF, MLH1, MMP1, MMP9, MPL, MRAS, MRE11, MSH2, MSH6, MST1, MTDH, MTOR, MUTYH, MYB, MYC, MYCL, MYCN, MYD88, MYO3A, MYO5B, MYOC, NBN, NCOA2, NCOA3, NF1, NF2, NFE2L2, NFKB1, NGFR, NKX2-1, NOTCH1, NOTCH2, NOTCH3, NOTCH4, NPM1, NRAS, NSD3, NTRK1, NTRK2, NTRK3, OR5L1, PAK1, PAK3, PALB2, PARP10, PAX5, PAX9, PBRM1, PDGFB, PDGFRA, PDGFRB, PECAM1, PHF6, PHGDH, PHLPP2, PIGF, PIK3C3, PIK3CA, PIK3CG, PIK3R1, PIK3R2, PLAUR, PLCG1, PLG, POU1F1, PPM1D, PPP2R1A, PRDM1, PRDM9, PREX2, PRG4, PRKCG, PRKCI, PTCH1, PTCH2, PTEN, PTK6, PTP4A1, PTP4A3, PTPN11, RAB23, RAB25, RAC1, RAF1, RARA, RB1, REG4, RET, RICTOR, RNF43, ROBO1, ROBO2, ROS1, RPS6KB1, RPTOR, RRM2B, RSPO2, RSPO3, RUNX1, SETD2, SF3B1, SFTPA1, SHC1, SKP2, SLIT2, SMAD2, SMAD3, SMAD4, SMARCA4, SMARCB1, SMO, SMURF1, SOCS1, SOX10, SOX2, SOX9, SPOP, SRC, SRSF2, STAT3, STK11, SUFU, TBX22, TBX3, TEK, TERT, TET2, TGFA, TGFB1, TGFB3, TGFBR2, TIE1, TIMP1, TIMP2, TNF, TNFAIP3, TOP1, TP53, TP63, TP73, TPO, TRAF2, TSC1, TSC2, TSHR, U2AF1, USP9X, VEGFA, VEGFD, VHL, WSB1, WT1, XPA, XPC, XPO1, YAP1, YWHAB, YWHAQ, YWHAZ, ZNF217, ZRSR2
Column: 41598_2019_53917_MOESM9_ESM.xlsx-Sheet1-x; 41598_2019_53917_MOESM9_ESM.xlsx-Sheet1-360-liste; 41598_2019_53917_MOESM9_ESM.xlsx-Sheet2-Genes_included_in_419-gene_NGS_panel; 41598_2019_53917_MOESM9_ESM.xlsx-Sheet3-n
Caption: 360 cancer related genes previously described59, extended with 59 angiogenesis related genes (Supplementary Table **8**)  Supplementary Table 8

Genes (63): AGRP, ANG, ANGPT1, ANGPT2, ANGPTL4, CCL1, CCL13, CCL2, CCL5, CCL7, CCL8, CSF2, CSF3, CXCL10, CXCL11, CXCL16, CXCL5, CXCL8, CXCR2, EGF, FGF2, FGF4, FLT4, FST, HBEGF, HGF, HIF1A, HSPB1, IFNG, IGF1, IL10, IL12A, IL12B, IL17A, IL1A, IL1B, IL2, IL4, IL6, INHBA, KDR, LEP, LIF, LTA, MMP1, MMP9, NFKB1, PDGFB, PECAM1, PIGF, PLAUR, PLG, TEK, TGFA, TGFB1, TGFB3, TIE1, TIMP1, TIMP2, TNF, TPO, VEGFA, VEGFD
Column: 41598_2019_53917_MOESM9_ESM.xlsx-Sheet1-Symbol_alias
Caption: 360 cancer related genes previously described59, extended with 59 angiogenesis related genes (Supplementary Table **8**)  Supplementary Table 8

Genes (128): ANGPT1, ANGPTL4, APC, ARAF, ARID1A, ARID1B, ARID2, ASXL1, ATM, ATR, ATRX, BCL11A, BCL2A1, BRAF, BRCA1, BRIP1, CARD11, CCNE1, CDH5, CDKN2A, CEBPA, CIC, COL22A1, CTNNB1, DDX11, DDX3X, DICER1, DNMT3A, DYRK1B, EGFR, EMSY, EP400, EPHA3, EPHA6, EPHB1, EPHB6, ERBB3, ERBB4, FANCA, FBXO11, FGFR2, FLT1, FLT4, FOXA1, FOXL2, GABRG1, GNAS, GPC5, GRB7, GRID1, GUCY1A2, HGF, HIF1A, HOXA3, IDH1, IGF1R, IL12A, IL1A, IL1B, IL7R, IRS2, JAK1, KDM5C, KDM6A, KDR, KMT2A, KMT2C, KMT2D, LIF, MAFA, MAP2K2, MAP3K13, MAP4K4, MED12L, MET, MMP9, MPL, MYO3A, MYO5B, NBN, NCOA2, NCOA3, NF1, NOTCH2, NOTCH3, NOTCH4, NRAS, NTRK2, OR5L1, PAK3, PAX5, PBRM1, PHLPP2, PIK3CA, PPP2R1A, PRDM9, PREX2, PRG4, PRKCG, PTCH2, RAC1, RARA, RET, ROBO1, ROBO2, ROS1, RPTOR, SETD2, SHC1, SLIT2, SMAD3, SMARCA4, SMARCB1, SMO, SOCS1, SOX9, SRC, STK11, TBX22, TBX3, TEK, TGFB3, TNFAIP3, TP53, TP73, TSHR, USP9X, VEGFD
Column: 41598_2019_53917_MOESM2_ESM.xlsx-Supplementary_Table_1-Unnamed_7
Caption: cancer and angiogenesis in tumour biopsies, we applied targeted sequencing using a panel of 4**1**  Supplementary Table 1

Paper: PMC6877652
